Paper: PMC5054004
Source: Rummagene, which extracts columns of genes from supplementary tables. Genes are given as human symbols even where the study used another organism, and not in the table's order.

Column: fimmu-07-00408.nxml--Upstream_regulator
Caption: involved in growth and cell cycle, and immunity (Supplementary Table 2 in Data Sheet **1**)  Activation z-scores of upstream regulators in proximal colon of Ercc1−/Δ7 mice after bacterial supplementations L. plantarum WCFS1 (LP), L. casei BL23 (LC), or B. breve DSM20213 (BB) as determined by IngenuityLeptinEGFIL4IFN-γPDGF BBP38 MAPKCD40LPalmitic acidEGR1IGF1IL1βEthanolCREB1CREBBPTNFKLF4Resistin-like βPMLmiR-4800-5pGATA3MTORmiR-4455ADCYAP1EDN1WNT3AVIPFGF2GLI1miR-6967-5pKlra7 (includes others)IgGEZH2GATA2ANXA7miR-4707-5pITKmiR-4459
Genes (22): ADCYAP1 EGF CREB1 CD40LG IL4 VIP MTOR GATA3 EZH2 WNT3A GATA2 TNF KLF4 EDN1 PML EGR1 CREBBP ITK GLI1 IGF1 ANXA7 FGF2
